Paper: PMC12538739
Source: Rummagene, which extracts columns of genes from supplementary tables. Genes are given as human symbols even where the study used another organism, and not in the table's order.

Column: 12967_2025_7165_MOESM1_ESM.xlsx-ST14-Unnamed_1
Genes (21): ADRB1, AQP4, CENPV, COQ9, DHRS7C, DLAT, ESRRA, GLRX5, GRSF1, HIBADH, KCNIP2, PFKM, PGAM2, PLIN5, PPIL1, PPP1R1A, PTDSS1, SLC5A1, STXBP6, SYNE2, TST

Column: 12967_2025_7165_MOESM1_ESM.xlsx-ST17-Top_ten_molecular_docking_results
Genes (8): C12orf57, C2, C3, C4A, C5, C6, C7, C9
